Paper: PMC8899711
Source: Rummagene, which extracts columns of genes from supplementary tables. Genes are given as human symbols even where the study used another organism, and not in the table's order.

Column: fnut-09-772243.nxml--Unnamed_1
Genes (15): APOA5, BCL2A1, CLOCK, CRY1, DHCR7, GCKR, GIPR, IRS1, LEPR, MTHFR, MTNR1B, PCSK7, PPM1K, SLC30A8, TCF7L2
